Paper: PMC7572836
Gene lists read by software from the paper's tables and supplementary files (Rummagene). Names were converted to human gene symbols, whatever the organism studied; row order is not kept.

Column: v1.xml-Table-1-Unnamed_0
Genes (14): CCL2 CCL5 CXCL10 IL10 IL13 IL15 IL17A IL2 IL3 IL4 IL5 IL6 IL9 LIF
